Paper: PMC9578707 (part 6 of 11)
Gene lists read by software from the paper's tables and supplementary files (Rummagene). Names were converted to human gene symbols, whatever the organism studied; row order is not kept.

Column: elife-81398-fig2-data4.xlsx-S0031-A2-Symbol
Genes (1428): AASDH, ABCA13, ABCC11, ABCG2, ABHD1, ABHD16A, ABHD3, ACER3, ACKR2, ACKR3, ACKR4, ACKR5, ADGRA1, ADGRA2, ADGRA3, ADGRB1, ADGRB2, ADGRB3, ADGRD1, ADGRD2, ADGRE1, ADGRE2, ADGRE3, ADGRF1, ADGRF3, ADGRF4, ADGRF5, ADGRG1, ADGRG2, ADGRG3, ADGRG4, ADGRG5, ADGRG6, ADGRG7, ADGRL1, ADGRL2, ADGRL3, ADGRL4, ADGRV1, ADIPOR1, ADIPOR2, ADORA1, ADORA2A, ADORA2B, ADORA3, ADRA1A, ADRA1B, ADRA1D, ADRA2A, ADRA2B, ADRA2C, ADRB1, ADRB2, ADRB3, ADTRP, AGTR2, AGTRAP, AIG1, ALDH16A1, ALOX5AP, AMFR, ANO10, ANO3, ANO4, ANO5, ANO7, ANO8, APH1A, APH1B, APLNR, APOL1, APOL2, APOL6, APOLD1, ARSF, ARSH, ARSL, ASTN1, ASTN2, ATRAID, ATRN, ATRNL1, AUP1, AVPR1A, BDKRB1, BDKRB2, BEST3, BEST4, BFAR, BMPR2, BRI3, BRI3BP, BRS3, BSCL2, BTN2A2, C3AR1, C5AR1, C5AR2, CALCR, CALHM5, CASD1, CATSPERQ, CCDC51, CCKAR, CCKBR, CCR1, CCR10, CCR2, CCR3, CCR4, CCR5, CCR6, CCR7, CCR8, CCR9, CCRL2, CD151, CD19, CD200, CD34, CD36, CD37, CD47, CD53, CD63, CD81, CD82, CD9, CDAN1, CDH11, CELSR1, CELSR2, CELSR3, CKLF, CKLF-CMTM1, CLEC7A, CLPTM1, CLPTM1L, CLRN1, CLRN2, CLRN3, CMKLR1, CMKLR2, CMTM1, CMTM2, CMTM3, CMTM4, CMTM5, CMTM6, CMTM7, CMTM8, CNIH1, CNIH2, CNIH3, CNIH4, CNR1, CNR2, CRHR1, CRHR2, CTAGE1, CWH43, CX3CR1, CXCR1, CXCR2, CXCR3, CXCR4, CXCR5, CXCR6, CYSLTR1, CYSLTR2, DAPL1, DCST1, DCST2, DCSTAMP, DDR1, DENND4B, DENND4C, DENND5A, DENND5B, DERL2, DERL3, DIP2A, DIP2C, DISP1, DISP2, DISP3, DMAC1, DNAJC13, DNAJC14, DNAJC22, DNAJC25, DPY19L1, DPY19L2, DPY19L3, DPY19L4, DRD1, DRD2, DRD3, DRD4, DRD5, DSEL, DUOXA1, DUOXA2, EDNRA, EDNRB, EMP1, EMP2, EMP3, ENDOD1, ENTREP2, ENTREP3, EPHA1, EPHA3, EPHA4, EPHA5, EPHA8, EPHB2, EPHB6, EPSTI1, ERVFRD-1, ERVV-2, ESYT1, EVI5, EVI5L, F2R, F2RL1, F2RL2, F2RL3, FAABTP, FAIM2, FAM234B, FFAR1, FFAR2, FFAR3, FFAR4, FITM1, FITM2, FMR1NB, FPR1, FPR2, FPR3, FSHR, FZD1, FZD10, FZD2, FZD3, FZD4, FZD5, FZD6, FZD7, FZD8, FZD9, GABBR1, GABBR2, GABRA1, GABRA2, GABRA3, GABRA4, GABRA5, GABRA6, GABRB1, GABRB2, GABRB3, GABRD, GABRE, GABRG1, GABRG2, GABRG3, GABRP, GABRQ, GABRR1, GABRR2, GABRR3, GALR1, GALR2, GALR3, GCGR, GDAP1, GDAP1L1, GHITM, GHRHR, GHSR, GIPR, GLP1R, GLP2R, GNRHR, GPBAR1, GPER1, GPHRA, GPHRB, GPM6A, GPM6B, GPR101, GPR107, GPR108, GPR119, GPR12, GPR132, GPR135, GPR137, GPR137B, GPR137C, GPR139, GPR141, GPR142, GPR143, GPR146, GPR148, GPR149, GPR15, GPR150, GPR151, GPR152, GPR153, GPR155, GPR156, GPR157, GPR158, GPR160, GPR161, GPR162, GPR17, GPR171, GPR173, GPR176, GPR179, GPR18, GPR180, GPR183, GPR19, GPR20, GPR21, GPR22, GPR25, GPR26, GPR27, GPR3, GPR31, GPR32, GPR33, GPR34, GPR35, GPR37, GPR37L1, GPR39, GPR4, GPR45, GPR50, GPR52, GPR55, GPR6, GPR61, GPR62, GPR63, GPR65, GPR68, GPR75, GPR78, GPR82, GPR83, GPR84, GPR85, GPR87, GPR88, GPRC5A, GPRC5B, GPRC5C, GPRC5D, GPRC6A, GRM1, GRPR, GSG1L, HCAR1, HCAR2, HCAR3, HCRTR1, HCRTR2, HEATR5A, HEPACAM2, HEPH, HHAT, HHATL, HIGD1A, HIGD1B, HIGD1C, HIGD2A, HLA-F, HRH1, HRH2, HRH3, HRH4, HTR1A, HTR1B, HTR1D, HTR1E, HTR1F, HTR2A, HTR2B, HTR2C, HTR3A, HTR3B, HTR3C, HTR3E, HTR4, HTR5A, HTR6, HTR7, HTT, IFI27, IFITM1, IFITM10, IFITM2, IFITM3, IFITM5, IFNAR2, IGSF1, IL23R, IL9R, INSIG1, INSIG2, INTS1, INTS14, ITPR2, ITPR3, ITPRIPL1, JAGN1, JKAMP, KIAA1549, KIDINS220, KIR2DL4, KISS1R, KLB, KNCN, LBR, LDAF1, LEMD2, LEMD3, LEPR, LEPROT, LEPROTL1, LETMD1, LGR4, LGR5, LGR6, LHCGR, LHFPL1, LHFPL2, LHFPL3, LHFPL4, LHFPL6, LHFPL7, LILRB1, LIM2, LMBR1, LMBR1L, LPAR1, LPAR2, LPAR3, LPAR5, LPAR6, LRRC37B, LRRC55, LSR, LTB4R, LTB4R2, LYSET, MADD, MAL, MAL2, MALL, MARVELD1, MARVELD2, MAS1, MAS1L, MC1R, MC2R, MC3R, MC4R, MC5R, MCHR1, MCHR2, MCTP1, MCTP2, MED24, MFSD1, MFSD11, MFSD12, MFSD2B, MFSD6, MIA3, MIMS2, MIP, MLNR, MOG, MOSPD1, MOSPD3, MPDU1, MRGPRD, MRGPRE, MRGPRF, MRGPRG, MRGPRX1, MRGPRX2, MRGPRX3, MRGPRX4, MS4A1, MS4A12, MS4A13, MS4A14, MS4A15, MS4A18, MS4A2, MS4A3, MS4A4A, MS4A4E, MS4A5, MS4A6A, MS4A6E, MS4A7, MS4A8, MTNR1A, MTNR1B, MYADM, MYADML2, MYMK, NAA25, NALF1, NALF2, NAT14, NCAM2, NCKAP1, NCKAP1L, NCKIPSD, NDC1, NEMP1, NEMP2, NINJ1, NINJ2, NKG7, NKPD1, NMBR, NMUR1, NMUR2, NPBWR1, NPBWR2, NPC1L1, NPFFR1, NPFFR2, NPSR1, NPY1R, NPY2R, NPY4R, NPY5R, NRG3, NRSN1, NRSN2, NTSR1, NTSR2, OCIAD1, OCLN, OCSTAMP, OPN1MW, OPN1MW2, OPN1SW, OPN3, OPN5, OPRD1, OPRK1, OPRL1, OPRM1, OR10A2, OR10A3, OR10A4, OR10A5, OR10A6, OR10A7, OR10AD1, OR10AG1, OR10C1, OR10G2, OR10G3, OR10G4, OR10G7, OR10G8, OR10G9, OR10H1, OR10H2, OR10H3, OR10H4, OR10J1, OR10J5, OR10K1, OR10K2, OR10P1, OR10Q1, OR10R2, OR10S1, OR10T2, OR10V1, OR10W1, OR10X1, OR10Z1, OR11A1, OR11G2, OR11H4, OR11H6, OR11L1, OR12D2, OR12D3, OR13A1, OR13C2, OR13C3, OR13C4, OR13C5, OR13C8, OR13C9, OR13D1, OR13F1, OR13G1, OR13H1, OR13J1, OR14A16, OR14C36, OR14I1, OR14J1, OR1A1, OR1A2, OR1B1, OR1C1, OR1D2, OR1D5, OR1E1, OR1E2, OR1F1, OR1G1, OR1I1, OR1J1, OR1J2, OR1J4, OR1K1, OR1L1, OR1L3, OR1L4, OR1L8, OR1N1, OR1N2, OR1Q1, OR1S1, OR1S2, OR2A1, OR2A12, OR2A14, OR2A2, OR2A25, OR2A42, OR2A5, OR2AE1, OR2AG1, OR2AG2, OR2AP1, OR2AT4, OR2B11, OR2B3, OR2B6, OR2C3, OR2D2, OR2D3, OR2F1, OR2F2, OR2G2, OR2G3, OR2G6, OR2H1, OR2H2, OR2J2, OR2J3, OR2K2, OR2L13, OR2L2, OR2L3, OR2L5, OR2L8, OR2M2, OR2M3, OR2M4, OR2M5, OR2M7, OR2S2, OR2T1, OR2T10, OR2T11, OR2T12, OR2T2, OR2T27, OR2T29, OR2T3, OR2T33, OR2T34, OR2T35, OR2T4, OR2T5, OR2T6, OR2T8, OR2V1, OR2V2, OR2W1, OR2W3, OR2Y1, OR2Z1, OR3A1, OR3A2, OR3A3, OR4A15, OR4A16, OR4A5, OR4B1, OR4C11, OR4C12, OR4C13, OR4C15, OR4C16, OR4C3, OR4C46, OR4C6, OR4D1, OR4D10, OR4D11, OR4D2, OR4D5, OR4D6, OR4D9, OR4E2, OR4F15, OR4F17, OR4F5, OR4F6, OR4K1, OR4K13, OR4K14, OR4K15, OR4K17, OR4K2, OR4K5, OR4L1, OR4M1, OR4M2, OR4N2, OR4N4, OR4N5, OR4P4, OR4Q3, OR4S1, OR4S2, OR4X1, OR4X2, OR51A2, OR51A4, OR51A7, OR51B2, OR51B4, OR51B5, OR51B6, OR51D1, OR51E1, OR51E2, OR51F1, OR51F2, OR51G1, OR51G2, OR51I1, OR51I2, OR51L1, OR51M1, OR51Q1, OR51S1, OR51T1, OR51V1, OR52A1, OR52A5, OR52B2, OR52B4, OR52B6, OR52D1, OR52E2, OR52E4, OR52E6, OR52E8, OR52H1, OR52I1, OR52I2, OR52J3, OR52K1, OR52K2, OR52L1, OR52M1, OR52N1, OR52N2, OR52N4, OR52N5, OR52R1, OR52W1, OR56A1, OR56A3, OR56A4, OR56A5, OR56B1, OR56B4, OR5A1, OR5A2, OR5AC2, OR5AK2, OR5AN1, OR5AP2, OR5AR1, OR5AS1, OR5AU1, OR5B12, OR5B17, OR5B2, OR5B21, OR5B3, OR5C1, OR5D13, OR5D14, OR5D16, OR5D18, OR5F1, OR5H14, OR5H15, OR5H2, OR5H6, OR5I1, OR5J2, OR5K1, OR5K2, OR5K3, OR5K4, OR5L1, OR5L2, OR5M1, OR5M10, OR5M11, OR5M3, OR5M8, OR5M9, OR5P2, OR5P3, OR5T1, OR5T2, OR5T3, OR5V1, OR5W2, OR6A2, OR6B1, OR6B2, OR6B3, OR6C1, OR6C2, OR6C3, OR6C4, OR6C6, OR6C68, OR6C70, OR6C74, OR6C75, OR6C76, OR6F1, OR6K2, OR6K3, OR6K6, OR6M1, OR6N1, OR6N2, OR6P1, OR6Q1, OR6S1, OR6T1, OR6V1, OR6X1, OR6Y1, OR7A10, OR7A17, OR7A5, OR7C1, OR7C2, OR7D2, OR7D4, OR7E24, OR7G2, OR8A1, OR8B12, OR8B2, OR8B3, OR8B4, OR8B8, OR8D1, OR8D2, OR8D4, OR8G1, OR8G5, OR8H1, OR8H2, OR8H3, OR8I2, OR8J1, OR8J3, OR8K1, OR8K3, OR8K5, OR8S1, OR8U1, OR8U3, OR9A2, OR9A4, OR9G1, OR9G4, OR9I1, OR9K2, OR9Q1, OR9Q2, OTOP1, OTOP2, OTOP3, OXER1, OXGR1, OXTR, P2RY1, P2RY10, P2RY11, P2RY12, P2RY13, P2RY14, P2RY2, P2RY4, P2RY6, P2RY8, PACC1, PAQR3, PAQR4, PAQR5, PAQR6, PAQR7, PAQR8, PAQR9, PARVB, PCDH11Y, PCDH20, PCDHA10, PCDHA9, PCDHGA9, PCDHGC3, PCNX1, PCNX2, PCNX3, PCNX4, PDPN, PEDS1, PEDS1-UBE2V1, PERP, PGAP4, PGAP6, PHLDB2, PKD1, PKD2L2, PKDREJ, PLLP, PLPP1, PLPP2, PLPP4, PLPP5, PLPP6, PLPP7, PMP22, POLR1E, POPDC1, POPDC2, POPDC3, PPAN-P2RY11, PRAF2, PREB, PRLHR, PROKR1, PROKR2, PROM1, PROM2, PRPH2, PRRT1, PRRT2, PRRT3, PRRT4, PSEN1, PSEN2, PSENEN, PTAFR, PTCH1, PTCH2, PTCHD1, PTCHD3, PTCHD4, PTCRA, PTGDR, PTGDR2, PTGER1, PTGER2, PTGER3, PTGER4, PTGFR, PTGIR, PTH1R, PTH2R, PTPRO, QRFPR, RABAC1, REEP2, REEP3, REEP4, REEP5, REEP6, RETREG2, RETREG3, RGR, RNF103, RNF121, RNF130, RNF139, RNF145, RNF170, RNF175, RNF182, RNF185, RNF186, RNF19A, RNF19B, RNF213, RNF215, RNF217, RNF26, RNF5, RNFT1, RNFT2, ROM1, RRH, RXFP1, RXFP2, RXFP3, RXFP4, RYR3, S1PR2, S1PR3, S1PR4, S1PR5, SACM1L, SAMD8, SCTR, SEL1L3, SELENOP, SERINC1, SERINC2, SERINC3, SERINC4, SERINC5, SEZ6, SLC33A2, SLC35D4, SLC49A3, SLC49A4, SLC60A1, SLC60A2, SLC61A1, SLC66A2, SLC66A3, SLC67A2, SLC71A1, SLC71A2, SLC75A1, SLC9D1, SMG5, SMIM7, SMO, SPAG4, SPAG9, SPNS3, SSPN, SSTR1, SSTR2, SSTR3, SSTR4, SSTR5, ST7, ST7L, STARD3, STARD3NL, STIMATE, STIMATE-MUSTN1, STING1, STX17, SUCNR1, SV2A, SV2B, SV2C, SVOP, SVOPL, SYNDIG1, SYNDIG1L, SYNGR1, SYNGR2, SYNGR3, SYNGR4, SYNPR, SYPL1, SYPL2, SYS1, SYVN1, TAAR1, TAAR2, TAAR5, TAAR6, TAAR8, TAAR9, TACR1, TACR2, TACR3, TAOK2, TAPT1, TAS1R1, TAS1R2, TAS1R3, TAS2R1, TAS2R10, TAS2R13, TAS2R14, TAS2R16, TAS2R19, TAS2R20, TAS2R3, TAS2R30, TAS2R31, TAS2R38, TAS2R39, TAS2R4, TAS2R40, TAS2R41, TAS2R42, TAS2R43, TAS2R46, TAS2R5, TAS2R50, TAS2R60, TAS2R7, TAS2R8, TAS2R9, TBC1D19, TBC1D20, TBC1D32, TBC1D8, TBXA2R, TCIRG1, TEDDM1, TEX2, TEX261, TEX28, TIGIT, TLCD1, TLCD2, TLCD3A, TLCD4, TLCD4-RWDD3, TLCD5, TLR9, TM2D1, TM2D2, TM2D3, TM4SF1, TM4SF18, TM4SF19, TM4SF20, TM4SF4, TM4SF5, TM6SF1, TM6SF2, TM7SF3, TM9SF1, TM9SF3, TMBIM1, TMCC1, TMCC2, TMCC3, TMCO1, TMCO4, TMEFF2, TMEM100, TMEM101, TMEM106C, TMEM107, TMEM109, TMEM114, TMEM115, TMEM116, TMEM117, TMEM120A, TMEM120B, TMEM121, TMEM121B, TMEM125, TMEM126B, TMEM127, TMEM128, TMEM129, TMEM131, TMEM134, TMEM135, TMEM138, TMEM140, TMEM141, TMEM144, TMEM145, TMEM147, TMEM14A, TMEM14B, TMEM150A, TMEM150B, TMEM150C, TMEM151A, TMEM151B, TMEM156, TMEM160, TMEM161A, TMEM161B, TMEM164, TMEM167B, TMEM168, TMEM169, TMEM17, TMEM170A, TMEM170B, TMEM171, TMEM174, TMEM175, TMEM176A, TMEM176B, TMEM177, TMEM178B, TMEM179, TMEM179B, TMEM18, TMEM181, TMEM182, TMEM184A, TMEM184B, TMEM184C, TMEM185A, TMEM185B, TMEM186, TMEM187, TMEM196, TMEM198, TMEM200A, TMEM200B, TMEM200C, TMEM201, TMEM202, TMEM203, TMEM204, TMEM205, TMEM209, TMEM212, TMEM214, TMEM215, TMEM216, TMEM217, TMEM218, TMEM219, TMEM220, TMEM221, TMEM222, TMEM223, TMEM225, TMEM229A, TMEM229B, TMEM230, TMEM232, TMEM233, TMEM235, TMEM236, TMEM237, TMEM238, TMEM239, TMEM242, TMEM244, TMEM245, TMEM247, TMEM248, TMEM253, TMEM254, TMEM255A, TMEM255B, TMEM256, TMEM258, TMEM259, TMEM26, TMEM260, TMEM270, TMEM278, TMEM31, TMEM33, TMEM35A, TMEM35B, TMEM37, TMEM38A, TMEM38B, TMEM39A, TMEM39B, TMEM40, TMEM41A, TMEM41B, TMEM42, TMEM43, TMEM44, TMEM45A, TMEM45B, TMEM47, TMEM50A, TMEM50B, TMEM54, TMEM60, TMEM62, TMEM63A, TMEM63C, TMEM65, TMEM67, TMEM68, TMEM69, TMEM70, TMEM71, TMEM72, TMEM74, TMEM74B, TMEM79, TMEM80, TMEM82, TMEM86A, TMEM87A, TMEM87B, TMEM88, TMEM91, TMEM94, TMEM97, TMPPE, TMTC1, TMTC2, TMTC3, TMTC4, TMUB1, TMUB2, TMX2, TNFRSF10A, TNFRSF10D, TP53I11, TPRA1, TRAM1, TRAM1L1, TRAM2, TRARG1, TSC1, TSHR, TSPAN1, TSPAN10, TSPAN11, TSPAN12, TSPAN13, TSPAN14, TSPAN15, TSPAN16, TSPAN17, TSPAN18, TSPAN19, TSPAN2, TSPAN3, TSPAN31, TSPAN32, TSPAN33, TSPAN4, TSPAN5, TSPAN6, TSPAN7, TSPAN8, TSPAN9, TTC39A, TTC39B, TTC39C, TTYH3, TVP23C-CDRT4, UMOD, UNC50, UNC93A, UNC93B1, UPK1A, UPK1B, UTS2R, VANGL1, VANGL2, VEZT, VIPR1, VIPR2, VMA12, VMP1, VN1R1, VN1R4, VTCN1, WLS, WNT2B, XCR1, XKR4, XKR5, XKR6, XKR7, XKR8, XKR9, XPR1, YIF1A, YIF1B, YIPF1, YIPF2, YIPF4, YIPF5, YIPF6, YIPF7, ZFTRAF1

Column: elife-81398-fig2-data4.xlsx-S0038-A2-Symbol
Genes (1431): AASDH, ABCA13, ABCC11, ABCG2, ABHD1, ABHD16A, ABHD3, ACER3, ACKR2, ACKR3, ACKR4, ACKR5, ADGRA1, ADGRA2, ADGRA3, ADGRB1, ADGRB2, ADGRB3, ADGRD1, ADGRD2, ADGRE1, ADGRE2, ADGRE3, ADGRF1, ADGRF3, ADGRF4, ADGRF5, ADGRG1, ADGRG2, ADGRG3, ADGRG4, ADGRG5, ADGRG6, ADGRG7, ADGRL1, ADGRL2, ADGRL3, ADGRL4, ADGRV1, ADIPOR1, ADIPOR2, ADORA1, ADORA2A, ADORA2B, ADORA3, ADRA1A, ADRA1B, ADRA1D, ADRA2A, ADRA2B, ADRA2C, ADRB1, ADRB2, ADRB3, ADTRP, AGTR2, AGTRAP, AIG1, ALDH16A1, ALOX5AP, AMFR, ANO10, ANO3, ANO4, ANO5, ANO7, ANO8, APH1A, APH1B, APLNR, APOL1, APOL2, APOL6, APOLD1, ARSF, ARSH, ARSL, ASTN1, ASTN2, ATRAID, ATRN, ATRNL1, AUP1, AVPR1A, BDKRB1, BDKRB2, BEST3, BEST4, BFAR, BMPR2, BRI3, BRI3BP, BRS3, BSCL2, BTN2A2, C3AR1, C5AR1, C5AR2, CALCR, CALHM5, CASD1, CATSPERQ, CCDC51, CCKAR, CCKBR, CCR1, CCR10, CCR2, CCR3, CCR4, CCR5, CCR6, CCR7, CCR8, CCR9, CCRL2, CD151, CD19, CD200, CD34, CD36, CD37, CD47, CD53, CD63, CD81, CD82, CD9, CDAN1, CDH11, CELSR1, CELSR2, CELSR3, CKLF, CKLF-CMTM1, CLEC7A, CLPTM1, CLPTM1L, CLRN1, CLRN2, CLRN3, CMKLR1, CMKLR2, CMTM1, CMTM2, CMTM3, CMTM4, CMTM5, CMTM6, CMTM7, CMTM8, CNIH1, CNIH2, CNIH3, CNIH4, CNR1, CNR2, CRHR1, CRHR2, CTAGE1, CWH43, CX3CR1, CXCR1, CXCR2, CXCR3, CXCR4, CXCR5, CXCR6, CYSLTR1, CYSLTR2, DAPL1, DCST1, DCST2, DCSTAMP, DDR1, DENND4B, DENND4C, DENND5A, DENND5B, DERL2, DERL3, DIP2A, DIP2C, DISP1, DISP2, DISP3, DMAC1, DNAJC13, DNAJC14, DNAJC22, DNAJC25, DPY19L1, DPY19L2, DPY19L3, DPY19L4, DRD1, DRD2, DRD3, DRD4, DRD5, DSEL, DUOXA1, DUOXA2, EDNRA, EDNRB, EMP1, EMP2, EMP3, ENDOD1, ENTREP2, ENTREP3, EPHA1, EPHA3, EPHA4, EPHA5, EPHA8, EPHB2, EPHB6, EPSTI1, ERVFRD-1, ERVV-2, ESYT1, EVI5, EVI5L, F2R, F2RL1, F2RL2, F2RL3, FAABTP, FAIM2, FAM234B, FFAR1, FFAR2, FFAR3, FFAR4, FITM1, FITM2, FMR1NB, FPR1, FPR2, FPR3, FSHR, FZD1, FZD10, FZD2, FZD3, FZD4, FZD5, FZD6, FZD7, FZD8, FZD9, GABBR1, GABBR2, GABRA1, GABRA2, GABRA3, GABRA4, GABRA5, GABRA6, GABRB1, GABRB2, GABRB3, GABRD, GABRE, GABRG1, GABRG2, GABRG3, GABRP, GABRQ, GABRR1, GABRR2, GABRR3, GALR1, GALR2, GALR3, GCGR, GDAP1, GDAP1L1, GHITM, GHRHR, GHSR, GIPR, GLP1R, GLP2R, GNRHR, GPBAR1, GPER1, GPHRA, GPHRB, GPM6A, GPM6B, GPR101, GPR107, GPR108, GPR119, GPR12, GPR132, GPR135, GPR137, GPR137B, GPR137C, GPR139, GPR141, GPR142, GPR143, GPR146, GPR148, GPR149, GPR15, GPR150, GPR151, GPR152, GPR153, GPR155, GPR156, GPR157, GPR158, GPR160, GPR161, GPR162, GPR17, GPR171, GPR173, GPR174, GPR176, GPR179, GPR18, GPR180, GPR183, GPR19, GPR20, GPR21, GPR22, GPR25, GPR26, GPR27, GPR3, GPR31, GPR32, GPR33, GPR34, GPR35, GPR37, GPR37L1, GPR39, GPR4, GPR45, GPR50, GPR52, GPR55, GPR6, GPR61, GPR62, GPR63, GPR65, GPR68, GPR75, GPR78, GPR82, GPR83, GPR84, GPR85, GPR87, GPR88, GPRC5A, GPRC5B, GPRC5C, GPRC5D, GPRC6A, GRM1, GRPR, GSG1L, HCAR1, HCAR2, HCAR3, HCRTR1, HCRTR2, HEATR5A, HEPACAM2, HEPH, HHAT, HHATL, HIGD1A, HIGD1B, HIGD1C, HIGD2A, HLA-F, HRH1, HRH2, HRH3, HRH4, HTR1A, HTR1B, HTR1D, HTR1E, HTR1F, HTR2A, HTR2B, HTR2C, HTR3A, HTR3B, HTR3C, HTR3E, HTR4, HTR5A, HTR6, HTR7, HTT, IFI27, IFITM1, IFITM10, IFITM2, IFITM3, IFITM5, IFNAR2, IGSF1, IL23R, IL9R, INSIG1, INSIG2, INTS1, INTS14, ITPR2, ITPR3, ITPRIPL1, JAGN1, JKAMP, KIAA1549, KIDINS220, KIR2DL4, KISS1R, KLB, KNCN, LBR, LDAF1, LEMD2, LEMD3, LEPR, LEPROT, LEPROTL1, LETMD1, LGR4, LGR5, LGR6, LHCGR, LHFPL1, LHFPL2, LHFPL3, LHFPL4, LHFPL6, LHFPL7, LILRB1, LIM2, LMBR1, LMBR1L, LPAR1, LPAR2, LPAR3, LPAR5, LPAR6, LRRC37B, LRRC55, LSR, LTB4R, LTB4R2, LYSET, MADD, MAL, MAL2, MALL, MARVELD1, MARVELD2, MAS1, MAS1L, MC1R, MC2R, MC3R, MC4R, MC5R, MCHR1, MCHR2, MCTP1, MCTP2, MED24, MFSD1, MFSD11, MFSD12, MFSD2B, MFSD6, MIA3, MIMS2, MIP, MLNR, MOG, MOSPD1, MOSPD3, MPDU1, MRGPRD, MRGPRE, MRGPRF, MRGPRG, MRGPRX1, MRGPRX2, MRGPRX3, MRGPRX4, MS4A1, MS4A12, MS4A13, MS4A14, MS4A15, MS4A18, MS4A2, MS4A3, MS4A4A, MS4A4E, MS4A5, MS4A6A, MS4A6E, MS4A7, MS4A8, MTNR1A, MTNR1B, MYADM, MYADML2, MYMK, NAA25, NALF1, NALF2, NAT14, NCAM2, NCKAP1, NCKAP1L, NCKIPSD, NDC1, NEMP1, NEMP2, NINJ1, NINJ2, NKG7, NKPD1, NMBR, NMUR1, NMUR2, NPBWR1, NPBWR2, NPC1L1, NPFFR1, NPFFR2, NPSR1, NPY1R, NPY2R, NPY4R, NPY5R, NRG3, NRSN1, NRSN2, NTSR1, NTSR2, OCIAD1, OCLN, OCSTAMP, OPN1MW, OPN1MW2, OPN1SW, OPN3, OPN5, OPRD1, OPRK1, OPRL1, OPRM1, OR10A2, OR10A3, OR10A4, OR10A5, OR10A6, OR10A7, OR10AD1, OR10AG1, OR10C1, OR10G2, OR10G3, OR10G4, OR10G7, OR10G8, OR10G9, OR10H1, OR10H2, OR10H3, OR10H4, OR10J1, OR10J5, OR10K1, OR10K2, OR10P1, OR10Q1, OR10R2, OR10S1, OR10T2, OR10V1, OR10W1, OR10X1, OR10Z1, OR11A1, OR11G2, OR11H4, OR11H6, OR11L1, OR12D2, OR12D3, OR13A1, OR13C2, OR13C3, OR13C4, OR13C5, OR13C8, OR13C9, OR13D1, OR13F1, OR13G1, OR13H1, OR13J1, OR14A16, OR14C36, OR14I1, OR14J1, OR1A1, OR1A2, OR1B1, OR1C1, OR1D2, OR1D5, OR1E1, OR1E2, OR1F1, OR1G1, OR1I1, OR1J1, OR1J2, OR1J4, OR1K1, OR1L1, OR1L3, OR1L4, OR1L8, OR1N1, OR1N2, OR1Q1, OR1S1, OR1S2, OR2A1, OR2A12, OR2A14, OR2A2, OR2A25, OR2A42, OR2A5, OR2AE1, OR2AG1, OR2AG2, OR2AP1, OR2AT4, OR2B11, OR2B3, OR2B6, OR2C3, OR2D2, OR2D3, OR2F1, OR2F2, OR2G2, OR2G3, OR2G6, OR2H1, OR2H2, OR2J2, OR2J3, OR2K2, OR2L13, OR2L2, OR2L3, OR2L5, OR2L8, OR2M2, OR2M3, OR2M4, OR2M5, OR2M7, OR2S2, OR2T1, OR2T10, OR2T11, OR2T12, OR2T2, OR2T27, OR2T29, OR2T3, OR2T33, OR2T34, OR2T35, OR2T4, OR2T5, OR2T6, OR2T8, OR2V1, OR2V2, OR2W1, OR2W3, OR2Y1, OR2Z1, OR3A1, OR3A2, OR3A3, OR4A15, OR4A16, OR4A47, OR4A5, OR4B1, OR4C11, OR4C12, OR4C13, OR4C15, OR4C16, OR4C3, OR4C46, OR4C6, OR4D1, OR4D10, OR4D11, OR4D2, OR4D5, OR4D6, OR4D9, OR4E2, OR4F15, OR4F17, OR4F5, OR4F6, OR4K1, OR4K13, OR4K14, OR4K15, OR4K17, OR4K2, OR4K5, OR4L1, OR4M1, OR4M2, OR4N2, OR4N4, OR4N5, OR4P4, OR4Q3, OR4S1, OR4S2, OR4X1, OR4X2, OR51A2, OR51A4, OR51A7, OR51B2, OR51B4, OR51B5, OR51B6, OR51D1, OR51E1, OR51E2, OR51F1, OR51F2, OR51G1, OR51G2, OR51I1, OR51I2, OR51L1, OR51M1, OR51Q1, OR51S1, OR51T1, OR51V1, OR52A1, OR52A5, OR52B2, OR52B4, OR52B6, OR52D1, OR52E2, OR52E4, OR52E6, OR52E8, OR52H1, OR52I1, OR52I2, OR52J3, OR52K1, OR52K2, OR52L1, OR52M1, OR52N1, OR52N2, OR52N4, OR52N5, OR52R1, OR52W1, OR56A1, OR56A3, OR56A4, OR56A5, OR56B1, OR56B4, OR5A1, OR5A2, OR5AC2, OR5AK2, OR5AN1, OR5AP2, OR5AR1, OR5AS1, OR5AU1, OR5B12, OR5B17, OR5B2, OR5B21, OR5B3, OR5C1, OR5D13, OR5D14, OR5D16, OR5D18, OR5F1, OR5H1, OR5H14, OR5H15, OR5H2, OR5H6, OR5I1, OR5J2, OR5K1, OR5K2, OR5K3, OR5K4, OR5L1, OR5L2, OR5M1, OR5M10, OR5M11, OR5M3, OR5M8, OR5M9, OR5P2, OR5P3, OR5T1, OR5T2, OR5T3, OR5V1, OR5W2, OR6A2, OR6B1, OR6B2, OR6B3, OR6C1, OR6C2, OR6C3, OR6C4, OR6C6, OR6C68, OR6C70, OR6C74, OR6C75, OR6C76, OR6F1, OR6K2, OR6K3, OR6K6, OR6M1, OR6N1, OR6N2, OR6P1, OR6Q1, OR6S1, OR6T1, OR6V1, OR6X1, OR6Y1, OR7A10, OR7A17, OR7A5, OR7C1, OR7C2, OR7D2, OR7D4, OR7E24, OR7G2, OR8A1, OR8B12, OR8B2, OR8B3, OR8B4, OR8B8, OR8D1, OR8D2, OR8D4, OR8G1, OR8G5, OR8H1, OR8H2, OR8H3, OR8I2, OR8J1, OR8J3, OR8K1, OR8K3, OR8K5, OR8S1, OR8U1, OR8U3, OR9A2, OR9A4, OR9G1, OR9G4, OR9I1, OR9K2, OR9Q1, OR9Q2, OTOP1, OTOP2, OTOP3, OXER1, OXGR1, OXTR, P2RY1, P2RY10, P2RY11, P2RY12, P2RY13, P2RY14, P2RY2, P2RY4, P2RY6, P2RY8, PACC1, PAQR3, PAQR4, PAQR5, PAQR6, PAQR7, PAQR8, PAQR9, PARVB, PCDH11Y, PCDH20, PCDHA10, PCDHA9, PCDHGA9, PCDHGC3, PCNX1, PCNX2, PCNX3, PCNX4, PDPN, PEDS1, PEDS1-UBE2V1, PERP, PGAP4, PGAP6, PHLDB2, PKD1, PKD2L2, PKDREJ, PLLP, PLPP1, PLPP2, PLPP4, PLPP5, PLPP6, PLPP7, PMP22, POLR1E, POPDC1, POPDC2, POPDC3, PPAN-P2RY11, PRAF2, PREB, PRLHR, PROKR1, PROKR2, PROM1, PROM2, PRPH2, PRRT1, PRRT2, PRRT3, PRRT4, PSEN1, PSEN2, PSENEN, PTAFR, PTCH1, PTCH2, PTCHD1, PTCHD3, PTCHD4, PTCRA, PTGDR, PTGDR2, PTGER1, PTGER2, PTGER3, PTGER4, PTGFR, PTGIR, PTH1R, PTH2R, PTPRO, QRFPR, RABAC1, REEP2, REEP3, REEP4, REEP5, REEP6, RETREG2, RETREG3, RGR, RNF103, RNF121, RNF130, RNF139, RNF145, RNF170, RNF175, RNF182, RNF185, RNF186, RNF19A, RNF19B, RNF213, RNF215, RNF217, RNF26, RNF5, RNFT1, RNFT2, ROM1, RRH, RXFP1, RXFP2, RXFP3, RXFP4, RYR3, S1PR2, S1PR3, S1PR4, S1PR5, SACM1L, SAMD8, SCTR, SEL1L3, SELENOP, SERINC1, SERINC2, SERINC3, SERINC4, SERINC5, SEZ6, SLC33A2, SLC35D4, SLC49A3, SLC49A4, SLC60A1, SLC60A2, SLC61A1, SLC66A2, SLC66A3, SLC67A2, SLC71A1, SLC71A2, SLC75A1, SLC9D1, SMG5, SMIM7, SMO, SPAG4, SPAG9, SPNS3, SSPN, SSTR1, SSTR2, SSTR3, SSTR4, SSTR5, ST7, ST7L, STARD3, STARD3NL, STIMATE, STIMATE-MUSTN1, STING1, STX17, SUCNR1, SV2A, SV2B, SV2C, SVOP, SVOPL, SYNDIG1, SYNDIG1L, SYNGR1, SYNGR2, SYNGR3, SYNGR4, SYNPR, SYPL1, SYPL2, SYS1, SYVN1, TAAR1, TAAR2, TAAR5, TAAR6, TAAR8, TAAR9, TACR1, TACR2, TACR3, TAOK2, TAPT1, TAS1R1, TAS1R2, TAS1R3, TAS2R1, TAS2R10, TAS2R13, TAS2R14, TAS2R16, TAS2R19, TAS2R20, TAS2R3, TAS2R30, TAS2R31, TAS2R38, TAS2R39, TAS2R4, TAS2R40, TAS2R41, TAS2R42, TAS2R43, TAS2R46, TAS2R5, TAS2R50, TAS2R60, TAS2R7, TAS2R8, TAS2R9, TBC1D19, TBC1D20, TBC1D32, TBC1D8, TBXA2R, TCIRG1, TEDDM1, TEX2, TEX261, TEX28, TIGIT, TLCD1, TLCD2, TLCD3A, TLCD4, TLCD4-RWDD3, TLCD5, TLR9, TM2D1, TM2D2, TM2D3, TM4SF1, TM4SF18, TM4SF19, TM4SF20, TM4SF4, TM4SF5, TM6SF1, TM6SF2, TM7SF3, TM9SF1, TM9SF3, TMBIM1, TMCC1, TMCC2, TMCC3, TMCO1, TMCO4, TMEFF2, TMEM100, TMEM101, TMEM106C, TMEM107, TMEM109, TMEM114, TMEM115, TMEM116, TMEM117, TMEM120A, TMEM120B, TMEM121, TMEM121B, TMEM125, TMEM126B, TMEM127, TMEM128, TMEM129, TMEM131, TMEM134, TMEM135, TMEM138, TMEM140, TMEM141, TMEM144, TMEM145, TMEM147, TMEM14A, TMEM14B, TMEM150A, TMEM150B, TMEM150C, TMEM151A, TMEM151B, TMEM156, TMEM160, TMEM161A, TMEM161B, TMEM164, TMEM167B, TMEM168, TMEM169, TMEM17, TMEM170A, TMEM170B, TMEM171, TMEM174, TMEM175, TMEM176A, TMEM176B, TMEM177, TMEM178B, TMEM179, TMEM179B, TMEM18, TMEM181, TMEM182, TMEM184A, TMEM184B, TMEM184C, TMEM185A, TMEM185B, TMEM186, TMEM187, TMEM196, TMEM198, TMEM200A, TMEM200B, TMEM200C, TMEM201, TMEM202, TMEM203, TMEM204, TMEM205, TMEM209, TMEM212, TMEM214, TMEM215, TMEM216, TMEM217, TMEM218, TMEM219, TMEM220, TMEM221, TMEM222, TMEM223, TMEM225, TMEM229A, TMEM229B, TMEM230, TMEM232, TMEM233, TMEM235, TMEM236, TMEM237, TMEM238, TMEM239, TMEM242, TMEM244, TMEM245, TMEM247, TMEM248, TMEM253, TMEM254, TMEM255A, TMEM255B, TMEM256, TMEM258, TMEM259, TMEM26, TMEM260, TMEM270, TMEM278, TMEM31, TMEM33, TMEM35A, TMEM35B, TMEM37, TMEM38A, TMEM38B, TMEM39A, TMEM39B, TMEM40, TMEM41A, TMEM41B, TMEM42, TMEM43, TMEM44, TMEM45A, TMEM45B, TMEM47, TMEM50A, TMEM50B, TMEM54, TMEM60, TMEM62, TMEM63A, TMEM63C, TMEM65, TMEM67, TMEM68, TMEM69, TMEM70, TMEM71, TMEM72, TMEM74, TMEM74B, TMEM79, TMEM80, TMEM82, TMEM86A, TMEM87A, TMEM87B, TMEM88, TMEM91, TMEM94, TMEM97, TMPPE, TMTC1, TMTC2, TMTC3, TMTC4, TMUB1, TMUB2, TMX2, TNFRSF10A, TNFRSF10D, TP53I11, TPRA1, TRAM1, TRAM1L1, TRAM2, TRARG1, TSC1, TSHR, TSPAN1, TSPAN10, TSPAN11, TSPAN12, TSPAN13, TSPAN14, TSPAN15, TSPAN16, TSPAN17, TSPAN18, TSPAN19, TSPAN2, TSPAN3, TSPAN31, TSPAN32, TSPAN33, TSPAN4, TSPAN5, TSPAN6, TSPAN7, TSPAN8, TSPAN9, TTC39A, TTC39B, TTC39C, TTYH3, TVP23C-CDRT4, UMOD, UNC50, UNC93A, UNC93B1, UPK1A, UPK1B, UTS2R, VANGL1, VANGL2, VEZT, VIPR1, VIPR2, VMA12, VMP1, VN1R1, VN1R4, VTCN1, WLS, WNT2B, XCR1, XKR4, XKR5, XKR6, XKR7, XKR8, XKR9, XPR1, YIF1A, YIF1B, YIPF1, YIPF2, YIPF4, YIPF5, YIPF6, YIPF7, ZFTRAF1
